Paper: PMC8114075
Gene lists read by software from the paper's tables and supplementary files (Rummagene). Names were converted to human gene symbols, whatever the organism studied; row order is not kept.

Column: Table1.XLS-Table_S1-Unnamed_1
Caption: Click here for additional data file
Genes (242): ESRRA, CNR2, ABCC5, MIF, AKR1C2, ITGAL, SLC5A2, CSNK2B, ATP1A1, NR1H4, CA5B, ANXA4, NFKBIA, NR1H2, GRIN2B, CA12, CA3, PTGS1, PLA2G2E, CA9, GRIN2A, GLT6D1, COX8A, TFRC, COMT, ITGA5, GABRB2, SIGMAR1, PRKCA, GBA1, GPER1, HOXA10, GLRA3, ESR1, PIK3CG, HDAC8, YARS1, GAPDHS, NCOA2, GRIN3B, ACTB, GABRG2, CLEC4E, ALDH2, NR0B1, TF, AMY1A, KCNMA1, NR1I2, GCK, CYP2C9, CXCR4, PGR, CASP3, GSTP1, HSD11B2, CA6, NOS2, HDAC2, COX5A, HCK, COX6C, KANSL3, PRLR, ADH1C, AKR1C3, GNPDA1, AKT1, COX5B, ATP5F1A, KRTAP5-3, CYP3A4, COX4I1, AMY2A, NR3C2, CDIPT, MTNR1A, CLEC14A, CDK6, SULT2A1, GRIN2C, PTK2B, ATP5F1C, MT-CO1, CES1, GABRD, ADRB2, SIGLEC1, ATP5F1B, COX6A2, ALOX15, CYP1B1, COX7A1, IL6, CYP3A43, PI4K2B, KHSRP, HSP90AA1, LCT, NQO2, NR3C1, ANXA2, AR, PPARG, GRIN3A, ATP1A3, HSD11B1, UBA1, CEBPB, TYR, SF3B3, GRIN2D, GABRA1, SLC2A1, LGALS2, ANXA5, CA1, HMGCR, PIM1, GABRA2, FABP6, LGALS3, MT-CO3, GABRA6, EIF3F, PLA2G1B, CYP1A2, SMARCA5, GABRB3, ESR2, COX7C, HK1, MTTP, DNMT1, ATP1A2, PYGL, LPL, EDNRB, YWHAE, ABO, SFTPD, CYP2E1, PPARA, NR1H3, GRIN1, ITGB2, VKORC1, CBR1, LGALS7, UGT3A1, CRYZ, NCAN, CA5A, LCTL, COX7B, NR1I3, HSPA2, CYP3A7, NQO1, JAK1, NFKB1, CA14, TOP2A, AHR, MTNR1B, LSS, MT-CO2, PTGS2, CFTR, SOAT1, GABRA4, ESRRG, CYP2A6, CYP19A1, PTPN1, SULT2B1, ADCY2, CA4, AMY2B, SERPINA1, SYK, PPP1CC, KRTAP5-2, GABRG1, GABRB1, FECH, SOAT2, AKR1C1, TNF, TUBB, CNR1, NCOA1, DHFR2, AURKB, GLO1, IFNB1, DRD2, ALOX5, SQLE, COX6B1, IL1B, SLCO1B3, CA7, HSD3B1, NFKB2, NPPB, PRKACA, NUDT9, STK17B, RORA, ADCY5, AADACL2, CA2, ACACB, ANXA3, GABRE, ANXA1, GLTP, VDR, MB, GPBAR1, ESRRB, CYP3A5, CSNK2A1, SHBG, GABRA3, ITGB3, GABRA5, GABRQ, EDNRA, PYGM, GNAS, MBL2, HIBCH, APP, GABRP, GABRG3, CTRB1, PRKCB, HSD17B1, RUVBL2, CYP2D6
